Paper: PMC7997806 (part 3 of 7)
Source: Rummagene, which extracts columns of genes from supplementary tables. Genes are given as human symbols even where the study used another organism, and not in the table's order.

Column: 41397_2020_194_MOESM2_ESM.xlsx-MAGMA_GENE_DBP_ALL-SYMBOL
Caption: Six genes surpass a gene-based adjusted threshold for significance (Bonferroni adjusted p value < **1**)  Supplementary Table 1
Genes (1452): CLNK, CACNA2D1, PLCXD3, KIAA1217, COL24A1, CDC73, PTPRN2, NFATC2, SLC47A1, SPATA6L, NWD1, ASTN2, HOXB3, GPR75-ASB3, CLDN11, KIT, LINGO2, CAPZB, CDH6, DOCK4, NKAIN3, TGIF2-RAB5IF, CAMK2B, SPATA16, FARP1, NAALADL2, COX19, NGEF, NIBAN1, ATP8A1, POLD3, BMERB1, CCDC85A, GRIN3A, PLEC, DENND5A, MAX, ARID4B, CATSPERB, CACNA1C, UNC5D, NAV3, VRK2, TENM3, ABCG8, POU2AF1, DAZL, SERINC5, DNAH17, PRUNE2, TSHZ2, PHACTR3, PCNX2, BICC1, CHLSN, MPDZ, MFSD2B, ABR, FBXL7, COX7B2, MTHFD1L, JAKMIP2, LIMD1, DAB1, SNTG1, FLT1, LRBA, GALNT10, PITPNM3, COL22A1, SLFN13, ROR2, ELK3, DOK6, ZNF558, GABRB1, BCR, FARP2, TANGO6, PPP2R2C, COLEC12, UMAD1, MARCHF1, DSCAM, ENTREP2, ARRB1, HS6ST1, ADCY10, SMIM11, PPP4R4, STAT5B, TNRC6C, RBM47, IGF2R, SLC4A4, PRKD3, IL17RB, FOXP1, CCDC171, DLG2, FAM163A, SLC30A8, POTEI, CALCR, ADGRB3, PARVA, PRDM10, HMGB1, CACNA2D4, DCDC2C, CECR2, PDE10A, GABRG3, QSOX2, LRP2, CROCC, NFIB, VPS13D, MACROD2, STARD13, NTNG1, RPH3AL, UST, SYT3, CLMP, HDAC9, PCTP, FHIP1A, TSPAN9, EPHB1, XKR4, ATXN1, FANCC, RIMS1, SCUBE1, GON4L, SETBP1, ADAMTSL1, PRR5-ARHGAP8, NOX4, SLA2, JAG2, MAML3, MREG, FOXK2, PARD3B, CAMKMT, ROBO2, PIGX, ZNF385D, PPP2CB, CERS6, STOX2, TPD52, SCARB1, CNPY1, SORBS2, UMODL1, CBR4, CCDC60, FMN1, GALNT18, BICRA, SLC25A21, CXCL12, UCHL3, EPHA5, ALMS1, ARHGAP18, AHI1, EDEM2, ZMYND11, RIMBP2, AFF3, PLCG2, DOCK1, SPIRE1, FGF12, PLA2G4A, PRMT3, MYO16, FBLN1, FNDC3B, GRK5, MKLN1, S100Z, IFIH1, SCN7A, NT5DC1, LARGE1, ZBTB20, SPNS2, SLC12A5, LRRC75A, GFRA1, KHDRBS2, CSNK1G3, CFAP95, MTAP, STK32C, GPR161, PCSK2, CEP120, SVIL, GALNT14, TMEM178B, ZPBP, CDC42BPA, LSAMP, FBLN7, IFT74, CACNG2, LRRC27, ENDOD1, OSMR, RFTN1, GLI3, RFX6, SASH1, WDR7, MRPL37, PATJ, RBFOX3, PLD5, DGKG, RHCE, DLGAP2, BACH2, FBXL18, TAFA1, GPRC5A, MYO9B, ENPP2, MBP, HTR2A, FSTL4, FPGT-TNNI3K, MRAP, NDRG3, SPSB1, ERI2, RYR2, INPP4B, TXNDC8, HDDC2, ABLIM1, EVC2, NACC2, ACOXL, SLC35F3, MTUS2, PRIMA1, APP, CNTNAP5, NREP, EMP2, PPL, SMAP1, TCF3, NR2F2, ABCC6, KCNQ1, ADGRL3, GPHN, SMURF1, SH3TC1, LRMDA, GK5, COL28A1, GLI2, RTN4RL1, DPEP1, BARD1, ZBTB16, U2SURP, ABCA1, GNAQ, ATP9B, SNED1, SMOC1, ITGA9, DYNC1I1, PGCKA1, SULF1, FMN2, AGMO, ETS1, CACHD1, ZSWIM9, DLEU7, SLC39A10, TG, MTG2, LHPP, ARHGEF4, TGIF2, CA12, LUC7L, KIF13B, DOCK8, ANK1, DGKB, NAV1, IRAG2, ELMO1, TRERF1, VAT1L, KAZN, SYT1, MYL1, CERS3, TRAPPC9, ABCG1, KCNIP1, FGF14, DPP10, IMMP2L, PRKD1, DMXL1, WWOX, ZFAT, STPG2, MBD3L1, EHD3, BNC2, RNF150, XYLT1, ZDHHC11B, PDE11A, PTPRZ1, VPS13B, SEMA3C, CSGALNACT1, TMEM132D, AGPAT4, FAT3, GRID2, SORL1, CEP112, MRPL48, SMARCA2, SAMD12, C8orf34, C12orf42, ALPK2, HIVEP3, CAMK1D, HK1, AMPD3, GPR39, PRKCB, RASGRF2, CUL5, USH2A, ST8SIA1, SGSM1, SDK1, PDE1C, TRAPPC12, FGGY, CGNL1, SETD7, KHDRBS3, NTF3, NAV2, COX10, NHSL1, GRIK1, PLA2G4C, VWA3B, DSCAML1, RAD54B, AIPL1, SATB2, EFCAB11, PLB1, AGBL4, ERCC1, HIF3A, DNM3, ZMAT4, PRKCQ, PCSK5, OSBP2, IRF2, WNT5B, ZDHHC6, TJP1, ACYP2, TEK, RBMS2, CD226, KCNQ3, STON1-GTF2A1L, PTPRK, EFNA5, PCDH15, CHRM3, CNIH3, CCDC178, GPC5, GLDC, SLC9A9, CNTN5, TACR1, CTNNA2, STK3, TMEM132E, DTHD1, HSD17B12, SLTM, DDX10, ZNF407, ZNF114, SSPN, MDFIC, CHDH, CDIN1, EFHD1, KCNIP4, RPH3A, CAST, GALNTL6, DLG5, CAV2, DNAH11, OPCML, GNA14, DGKH, TSHZ3, CMTM7, WDCP, SV2C, MGAT1, BCAS3, GRHL2, DISC1, SLC10A6, NSMAF, SNTG2, NSD2, PIBF1, PTPRM, C1QTNF2, FOCAD, C10orf90, ADCY2, RDX, NR3C1, MEGF10, CAMTA1, ERICH6B, NKAIN1, CHN2, NXPH1, C16orf95, MAGI1, STK32A, RAB11FIP5, ARHGEF10, PFKFB3, AGL, TBC1D8, ADAMTS12, APBB1IP, NCOR2, VWF, ZHX2, GOLGA3, PREX2, FOXP2, SHROOM3, IQCJ-SCHIP1, ADGRB1, WNT4, KCNC4, TUSC3, DKK2, ADTRP, EPAS1, PCSK6, FTCDNL1, SPSB4, TLL2, AFAP1, ZBTB7C, GRAMD1C, CHD5, SERPINE2, KCNQ5, RCL1, TAFA4, RAPGEF5, SMARCC1, PPM1L, RBBP8NL, HBE1, E2F3, KLHL1, LMTK1, CHURC1-FNTB, NRXN3, DYNC2H1, NEK1, SGK1, AVEN, RNF212B, OSBPL10, CTNND2, PIEZO2, SLCO3A1, RYR3, PAK5, PAPPA, GRIA4, C5orf47, PCLO, IL21R, SEMA5B, GABRA6, ITGBL1, CDK14, PROM1, LGMN, SH2D4A, SLC35E4, ZEB1, TOM1, SLIT2, PBX3, SUMF1, RASGRF1, IGF1R, CCDC30, PYY, SLC39A11, DDAH1, LRFN2, HBG2, GRIN2A, AKAP13, EDIL3, BMPR2, EIF2B5, ATP10B, ATP2B2, CAPN15, RBX1, SMOC2, CADPS, MYO1D, HS3ST5, WDR86, TASP1, SFMBT2, ROS1, KIF13A, DNMT3A, GPR78, MPPED1, MEIS1, LAMA2, AGAP1, IGSF11, ASIC2, PLPP3, CRIPTO, ZBTB38, MICAL2, TRPC6, EGLN3, SEC14L5, SGCZ, FGD4, SCN8A, PPFIBP2, LRRTM4, STK32B, ATP2C2, AKAP7, SIN3A, LINGO1, CUX2, ARHGAP8, ABCA12, SAMD5, DNAH5, SNX29, CDKAL1, QTMAN, MGMT, CNTNAP2, EPS8, TACC2, SLC35F2, MYH15, ENPP6, HAVCR2, ROBO1, VTI1A, ADAMTS2, PRKCA, KIAA0825, NF1, ARHGEF7, CNTN4, EYA2, ZNF618, NRG3, SH3BP4, SLC26A2, ZHX3, NEBL, ADCY3, PRKG1, VIT, PRR5L, ATG7, TSPEAR, GDI2, PYGL, SLC10A7, CHRM2, SIDT1, SORBS1, BCL9, CDH20, TMTC2, TNS3, CPPED1, CACNA2D3, ITGB3BP, RPS3, ITGA8, CPXM2, SLC4A7, PLAGL1, KIRREL3, OLFM2, NETO1, COG3, FREM1, MGAM, BMPR1B, GRID1, NLN, KCTD1, IQGAP1, RRM2, RCAN2, PLCB4, NELL1, USP43, CNTN3, BICD1, DLC1, KIF6, ZNF670, PALD1, RFC3, NSMCE2, MDGA1, NRG1, PLXDC2, PDZD2, TSPAN5, CARD11, TRIM71, JAKMIP3, ENTPD5, ABRAXAS1, SLC43A2, RAP1GAP2, SLC25A18, HDAC4, SERPINA12, ATXN7L1, NOS1AP, WWTR1, SORCS3, DENND2A, PLXNA4, WDR41, SLC7A5, MROH9, LOXL2, GAP43, SAMD4A, PPFIBP1, CPVL, KCNH8, ERG, RNF213, FYB1, FARS2, LRP3, RCN1, GRIK4, CACNA1A, ZFPM2, CLCN7, TPRG1, PXDN, MYO3B, NKAIN2, SNX25, COL23A1, PODXL, PTPN2, GNG7, DGKI, ATAD2, TDRD3, COMMD10, LTBP1, NTN4, PDE4B, CLIP2, SHISA6, OSBPL2, NUCB1, TSNARE1, ZFYVE26, MAP3K5, SEMA5A, TMC6, GPATCH2L, CCDC39, LHCGR, TMEM232, ATP6V0D2, FMNL2, LHFPL6, THSD7A, RAB27B, EPB41L3, CSMD2, PARVB, COL4A1, SIGLEC1, DAPK2, TRAP1, DYSF, EML1, GFRA2, BMPER, ATF3, TLN2, GTF2A1L, CALD1, SPATA13, HSD17B4, TMEM260, KIRREL1, PDCD6, TGFBR2, PIP4K2A, SLC7A2, AKAP6, FRAS1, LDLRAD3, ERGIC1, ARHGAP42, SCN9A, TCF4, ARID1B, KSR2, CALN1, AK4, SLC7A8, CLMN, DNAH8, EPHA7, WWC1, CEP85L, PMS1, UNC13C, TYW1, CSMD1, RASSF2, GAD2, CERK, PTPRD, ADGRL2, UTRN, GIPC2, PITPNC1, INO80C, MYLK, EMILIN2, C3, TFDP2, TCF7L2, CLIP4, SPAG16, ANO3, PWWP2A, FAM171A1, FLT3, DIP2C, KCND3, CRACD, P4HA1, CLVS1, NCKAP5, APBB2, COL25A1, CRIM1, CMTM8, WFDC1, RUVBL1, SOX13, RIN3, CTIF, TIAM2, ST3GAL3, PALM, CNGB1, SRPK2, PDE6G, NLRP2, UTP23, PDE9A, TENM4, MAPK4, MET, DTNB, ETV6, TSPAN11, KCNT2, CUBN, SIRPB2, DCUN1D3, PIAS1, PKD1, COL4A2, ANKDD1A, EYS, CADM2, MYRIP, AP3B1, ATRNL1, ZDHHC11, MGAT5, SVOPL, DOCK10, PLA2G4E, SPOCK3, EPB41L1, RAI14, SLIT3, RCSD1, NTN1, FLI1, CDH7, TRHDE, LANCL1, ADARB2, GLIS3, AGTPBP1, GPC6, MUC4, BANK1, CAPN8, MGLL, MYO1C, RXFP1, DUSP18, ANKRD30BL, JPH3, OXR1, MATN2, R3HCC1L, FOXK1, ANO4, TENM2, MSI2, CHL1, ABAT, SNRPN, KIF26B, ALG1, USP45, COL13A1, ERBB4, CRADD, UNC5C, ST6GAL1, GRAMD1B, PCDH9, SDCCAG8, TCF12, LARS2, CPQ, PLCE1, RIT2, GMDS, SLC27A5, CYTH4, CPNE4, CHODL, MYO18B, BRINP1, CACNG3, SRGAP3, FAM184A, PDE4D, WRN, HERC1, BACH1, NINJ2, SHANK2, P2RX6, DPF3, CDH4, CACNB4, PRR5, PTPRO, CDH18, TBXAS1, GSAP, SLC35F1, CELF4, FAM135B, ADAM23, ADGB, TOGARAM2, FBXO11, CNTN6, ESR1, PTPRG, MBOAT2, PECR, RBFOX1, SEMA3E, ABCA4, ZFHX3, OTOF, SLC8A1, HRH1, KCNK13, CDH8, FHOD3, SYNPR, ACP3, NPAS3, SNTB1, TRDN, THSD4, CDK6, MMP26, SEZ6L, TNR, MACF1, TBC1D7, SNX6, NOC3L, POLR2M, DHX33, SYN3, ALDH1A2, CMYA5, ATP8B1, MASP1, CD44, NFIA, TCERG1L, GLYAT, LAMB4, MCF2L, EEIG2, KMT2C, ANK3, SLC35F4, ABTB2, ABCA13, PSD3, DRC9, LVRN, USP36, ALK, GCNT2, PRKCH, CTBP2, ARHGAP44, INPP5A, ADAM18, PRDM16, IGSF21, COL6A3, ATP8A2, SORCS2, NEGR1, COL14A1, DACH1, LYN, SLC1A3, MINDY2, SLC24A2, PIK3R6, CSMD3, ITPR2, AK5, SBF2, GRB10, PPARGC1A, CNBD1, KCNH1, PRIM2, CDH11, RGS7, PLSCR2, CEP152, PLCXD2, TJP2, GALNT2, UNC5A, PPM1H, BRSK2, PCP4, PRKCE, ATP10A, GALNT17, SCFD2, KCNAB1, KDM4C, CDYL, TBC1D22A, EPHA6, THADA, SH3RF2, COL4A4, KCNMA1, NUP98, SLC14A2, JAKMIP1, MRPS22, BCAR3, GRIK3, EHD2, ALPL, POR, ARHGEF3, RAB11A, SLC2A14, ZMIZ1, REXO1, RBM20, PARM1, PPP1R15A, MARK4, LAMA5, STAC, COL21A1, PADI1, PTPRT, SAMSN1, LSM12, PAK2, FRY, PLCB1, KCNS3, LDLRAD4, AUTS2, PALM2AKAP2, PLXNC1, MYO5B, RSPH4A, BCL2L14, UHRF2, SLC24A3, SHISA9, TEX36, ADCY8, VGLL4, OSBPL1A, PRMT8, DNER, DPH6, ADAMTS3, MEIS2, TCN2, CAPNS1, NRXN1, DCLK1, DPP6, CA8, NFIC, EYA4, TMEM229B, MSRA, CACNA1B, KLHL32, B4GALNT3, CDYL2, MAPT, PELI2, AHRR, HS3ST4, SEMA6D, AP4E1, MBOAT1, ZNF423, KCND2, ADGRG1, CLSTN2, SLC25A26, NALCN, LRP1B, PRKN, KDM1B, PLEKHA4, BEND7, ULK4, EIF4G1, STX8, XKR6, COL5A1, EPDR1, MYH14, DDX60L, GUCY1A1, RGL1, DLGAP1, PEBP4, ABCC4, SEPTIN9, ANKFN1, SDR42E1, OLFM3, ANKLE2, FAM168A, CDH13, NALF1, CCDC6, SLC15A1, RFLNA, NCEH1, KIF16B, CEP128, SPOCK1, LAPTM4B, LUZP2, SCAPER, FRMD4A, LRRFIP1, TRMT10A, ADAP1, SGK3, SRL, MLLT3, IQGAP2, KCNH5, PHLDB2, MSR1, TNNI3K, COBLL1, ANGPT4, PAG1, TMEM192, GPR158, BMPR1A, ACSL5, LRRC4C, POU6F2, AEBP2, LRRC7, RASGEF1C, FRMD5, HECW1, IQSEC1, TNC, MTPAP, TTC39B, CCDC3, RIGI, FIP1L1, SLC22A1, CFAP77, AOAH, SLC25A48, ZNF365, NTRK1, COTL1, CACNB2, ADRA1B, FUT9, RUFY3, ADAMTS14, CPED1, BMP7, CREB5, MTUS1, FAM227B, RYR1, MAML2, SNTB2, IMPG1, SLC9A8, TNN, KLF12, KPNA7, PDGFD, ADD3, RAPGEF4, MYOM2, ZNF536, CCSER1, SLIT1, MAGI2, WDFY4, CREB3L2, ZNF83, RASGRP3, KSR1, NTNG2, MPPED2, GRM7, ICA1, AGBL1, MACROD1, HHAT, WSCD1, ADAMTS17, TMEM132B, TBC1D1, PLA2R1, INPP5F, CHST9, CHD1L, ANK2, PTPN14, NRP2, C1QBP, CUX1, TCF7L1, STEAP1B, FEZ2, CTNNA3, KIF1A, NCAM1, CIT, SORCS1, LPP, MYOF, KCNJ6, SUSD3, MEGF11, LHFPL3, GRIK2, IL6ST, KLHL29, PDSS1, DCLK2, CNKSR3, PLCL1, NCOA7, RAB11FIP3, ARHGEF28, NR3C2, TRPM3, PRKAG2, RNF32, B3GALT5, ERC2, MYO10, IQCK, ISM1, AKAP19, EGFLAM, SSBP3, ARAP2, CELSR1, RASGRP1, LDB2, JUP, ROR1, RARB, DCC, DEK, TIAM1, CCNJL, KCNMB2, CRISPLD2, DRC8, PRICKLE2, EPB41L4A, XXYLT1, NFASC, DOK7, ARHGAP26, KLHL18, SLC22A23, TNFRSF11A, RUNX1, THSD7B, TNIK, SYK, LRPPRC, ESRRG, NCAM2, TMEM117, TTC7A, RELN, HNF4A, ABCC1, PADI3, DNASE1, TSPAN8, SRGAP1, CAPN13, NEB, CLYBL, ANKS1B, TPD52L1, SH3PXD2A, FSTL5, RORA, MYOCD, AMN1, CDH23, OR2L13, LIPA, C20orf96, NEDD9, PDSS2, TNRC18, CCBE1, BASP1, DNAH3, SHB, DCAF7, SMYD3, KLHL2, OSBPL3, HUS1, ZNF544, ANO2, TNFRSF19, RNF4, BCL11B, SGMS1, DTWD2, FAM81A, EBF2, CCNY, VSX2, IL1RAP, GTPBP4, SIK2, LRRN2, SDK2, CRYL1, SLC12A8, BAALC, PBX1, FIGN, EPHA4, RBMS3, RFTN2, GRIP1, MAPRE2, KIF9, JMJD1C, LNX1, TAFA5, MCTP1, SYNE1, MCTP2, PDS5B, SPHKAP, PRKCZ, CRACR2A, CFAP52, LYST, RETREG1, ACO1, ARHGAP22, RABGAP1L, GSE1, RAD51B, WWP2, PKNOX2, CES5A, LAMA1, ITPR1, MCPH1, ASAP1, FHIT, DGKD, NTM, SP100, XPNPEP3, ADAM12, RNF144B, MAD1L1, TMEM132C, TIMP2, SLC27A6, CEMIP2, SNX27, TPK1, PFKP, FAM107B, FER, CDKL3, MRPS28, KCNB2, ADGRV1, TMEM135, TAF1B, CMIP, SULF2, CHST11, DCHS2, FNTB, RGS6, KIF26A, NLGN1, ELP4, GRM4, OSGIN1, CEP290, FTO, SGCD, ARNT2, CDH12, UBASH3B, NECTIN1, FLNB, GAD1, FBH1, VAV2, CCDC77, ADGRG5, RHBDL3, ARID3A, SLC16A9, ALDH1A1, CCDC85C, ZDHHC2, TRPC7, SYNE2, ITK, DYNC2I1, TRIO, FOXN3, PALLD, ABLIM2, KCNH7, ADAMTS6, CAB39L

Column: 41397_2020_194_MOESM2_ESM.xlsx-MAGMA_GENE_MAP_AA-GENE
Caption: Six genes surpass a gene-based adjusted threshold for significance (Bonferroni adjusted p value < **1**)  Supplementary Table 1
Genes (958): P3H2, ERBB4, LUZP2, EVC, CPLX2, MYO3B, PACRG, KIR3DL2, TEK, PHF21A, RXFP1, TMEM63C, NFATC2, TMEM135, FMN1, EYA2, CUX2, PDZD2, GRM7, MTSS1, EPHA6, PTPRG, SOX13, WDR59, CALD1, COBL, PRKG1, QRICH2, DCC, E2F3, KDM5A, SLC39A8, KIF13A, FOXN3, ATP8A2, COL4A1, FOXP2, PTPN14, GOPC, ADAMTS3, XYLT1, SDK1, RASA3, WIPF3, ANK2, SPIRE1, PFKP, GPC6, SHB, NEDD4L, BASP1, KCNK13, ADAM19, DNAH3, OSBPL3, TIAM1, RNF220, ERC1, KCNQ3, PCDH15, PAFAH1B1, ADAM12, SCN5A, SCUBE2, RBPJ, PLD5, CDH20, ENKD1, AHCTF1, IL2RB, PLSCR5, ITPR1, SYCP2L, PEBP4, COL4A2, BBS9, RGS7, CAPG, ADGRD2, TOX, LRRC4C, LMF1, CHURC1-FNTB, PDE4B, IMMP2L, SPSB1, ADCY10, RABGAP1L, LHFPL3, DRAM1, USH2A, VEPH1, CHRM3, RNF144A, PTPRD, ACTL8, LRRN3, MYO16, PPP1R1C, KCNMA1, CADM1, RCN1, SLC17A8, MAML3, HLCS, FAM234A, EDAR, TMEM156, KLHL29, RUNX1, FAM167A, SAMD4A, PDGFD, FAM149A, CTBP2, RETREG1, MCTP1, SIN3A, TLN2, RSPH14, RAD18, EPHA3, HIVEP2, RGS12, GPC5, CLSTN2, SARDH, FLNB, FSTL5, GLB1, VCAN, UST, PTPRS, ROBO2, GRIN2B, CELSR1, HBE1, WNT5B, OLFM3, RBFOX3, SGSM1, GTF2IRD1, GUCY1A2, SSUH2, PALM2AKAP2, GLT1D1, SHISA9, LAMA3, LRRN2, TENM4, CHL1, MED23, LSAMP, SH3PXD2B, ACADSB, SEC23A, TENM3, MSR1, ITGA11, CNTN3, COL4A3, CHD2, SLC35F4, GRB10, NKAIN2, PTPRT, KCNQ1, ABLIM2, PITPNC1, AKAP12, TCF12, SHISA6, SCFD2, CHST11, VTI1A, COLEC12, ST6GALNAC5, TAFA4, FTO, AKT3, SLC15A1, MAGI1, STK4, SORCS2, CCBE1, COL23A1, ADGRV1, HSD17B12, SH3GL3, COL13A1, ADAMTS2, MTFR2, ARHGAP24, AEBP2, HDAC9, TSPAN11, PACSIN1, ZNF500, PRLR, IQSEC1, C8orf34, ARID1B, LRIG1, TMEM132C, ZBTB16, ASIC2, CADPS2, CAMK1D, MYO5B, ASGR2, PBX1, DOP1B, SLC41A1, SYNE3, PLEKHA6, SYNPR, BCAS3, MET, ST8SIA1, DAB1, COL24A1, PKD1, LRRTM4, ATP10A, QTGAL, NIPAL2, CNTN4, PLXNA4, CLN6, GRAMD1B, MBOAT1, ADAMTS12, EGFR, OSBP2, PRKCB, STIM2, LYPD6B, NGEF, MTG2, AFAP1, FNBP1, MOB3B, EPB41L3, TCF7L1, CRADD, ST3GAL1, XXYLT1, PLCB1, ERGIC1, MICAL3, TCF4, MCF2L, GCNT2, ZBTB7C, PPM1L, EMP2, KALRN, OXR1, DSCAM, PRKCA, AGBL4, ABCG1, PRDM16, ADAP1, BCAT1, LDLRAD3, CNBD1, CIRSR, KCNIP4, TBC1D22A, GRM8, CACNB4, NCEH1, SRGAP3, IQGAP2, EFR3B, THSD7A, MGAM, KCNJ6, GREB1, NEK4, PID1, SV2B, GPR139, PATJ, SLIT1, ALK, NRG1, COL8A1, CLIP4, REDIC1, HBG2, GPR78, MGMT, PDE4D, LAMA1, OSBPL6, CATSPERB, IQSEC3, CPVL, TTC17, HLA-DRB1, SPATA13, ATP6V0A4, INSR, ABCC1, CHMP3, EML6, CACNA2D3, PRSS55, CACNA1A, LUC7L, PDE10A, SEMA3A, BIN3, COL28A1, DENND1A, ABTB3, GAK, CAB39L, RBM20, PADI3, FHOD3, PTPRK, PPP3CA, CARMIL1, GALNT14, RORA, HECW1, RELN, CTNNA2, HHAT, PSMG2, SLIT3, ZNF536, KLF12, ATXN7L1, CDIN1, CADPS, WDR72, CTNNA3, GRIA2, ATXN1, KCNQ5, PRR5-ARHGAP8, CACNB2, VIT, NLRP13, ANO2, NACC2, EVL, CUBN, MAST4, CNTN5, ATP8B4, PLXNA2, PRKAR1B, ATP2B2, ABR, CCDC148, FNDC3B, RBMS2, NLRP2, PTPRN2, PLXNC1, ZNF385D, PRPSAP1, CDH4, ADAMTSL1, MSI2, NFIA, DNAH11, PCBP2, CRYL1, SH3TC1, GLIS3, GUCY1A1, PDE6A, ANKS1A, ADGB, SGK1, FRMPD1, C16orf95, LMNTD1, LARGE1, MACROD2, RYR1, EPHA5, NELL1, SAMD12, ADAMTS17, FAM174B, CREB5, QSOX2, PSG8, COL11A1, LRP1B, BARX2, NDUFA10, NCOR2, BANK1, OTOF, KCNH7, CPNE4, SMAD9, TPRG1, WWOX, JAKMIP1, RAB39A, NUTF2, SLC19A1, PIK3C2G, KIRREL1, ARAP2, KIRREL3, EDDM13, PRUNE2, THRB, FCAR, KDM4C, AGR3, MYT1L, SV2C, ASTN2, VAV3, TAFA1, GAD2, UBAP2, MGAT5B, NXN, PALLD, CDH23, MYO18B, TMEM132D, LONRF2, ZNF28, SLC25A21, FMN2, ZSWIM9, ETS1, MLLT3, SMOC1, CTNND2, SGCZ, ST6GALNAC3, ADGRL3, FNTB, NLRP7, STAC, SH3PXD2A, CAMK4, DOCK9, GNAZ, SCUBE1, GREM2, TTC5, BMPER, CPXM2, PARVB, MBP, DCHS2, DPYSL3, SNX25, GAS7, TSNARE1, UPK3B, PTPDC1, ZSCAN5A, XKR4, LRRK2, KANK4, COL18A1, CDKAL1, TP53I11, RPH3A, GMDS, SBSPON, RNF213, ALPK2, CLDN11, HUNK, HGFAC, CLYBL, ASAH1, PRDM10, FLI1, DAAM2, DCDC2C, SVOPL, ELMO1, PSMG4, ADK, EML1, TTC23, MEGF11, FPR3, RGS6, GTPBP4, NTM, TMTC1, MECOM, SLC24A2, PRMT8, MGAM2, FRMD4A, COL14A1, GLDC, NALF1, SOX6, TP63, TRAPPC9, LDB2, ANKFN1, RASGRF1, C3, PPM1H, SLC8A1, SLC10A7, CPOX, VWA8, FARS2, PROM1, RMND5A, ENPP6, TRPM3, PCSK5, NCAPD2, TBC1D1, PAPPA2, ZNF695, DOCK5, PAK5, NR3C2, STK32B, LHFPL6, ACER2, GALNT9, THSD4, SLIT2, NUGGC, EFNA5, CROCC, SSBP3, TLE2, ECT2L, CCSER1, TEX47, INPP5D, AUTS2, SLC9A9, FPGT-TNNI3K, COMMD10, RALGDS, SFMBT2, PRDM15, RBM45, KAZN, CLEC4F, ERG, TSHZ2, REEP1, CNIH3, GABRB3, FAM135B, ZNF521, ARHGAP8, ABCC4, PHACTR3, GPR137B, STK10, ANO1, ABCG2, RXRA, CSMD3, MRPS22, CACNA2D1, ITK, TMPRSS15, KCNK9, NIN, ADCY9, RCSD1, ZNF618, TMEM132B, ZNF385B, ULK4, CEP128, DGKB, EPHB1, PLB1, TMC5, GDPD5, RYR3, PARD3B, WDR64, ASZ1, SYNE1, BMPR1B, LDLRAP1, SASH1, SCN10A, CDHR2, SEMA5B, PRTFDC1, HIVEP3, CAMTA1, EGLN3, ZNF83, DYNC1I1, ROBO1, SF3B1, TBC1D4, DNAAF1, DNM3, NEDD9, COL5A1, ADCY2, RBFOX1, RAP1GAP2, MPPED1, DNAJC6, FGF12, SLC1A3, VAV2, TPO, SBDS, MYRFL, EXOC4, PGCKA1, SLC38A8, RASSF2, ITGA3, PDE7B, USP10, PIGX, GRHL2, GABRG3, TNR, WDR49, NEGR1, DOCK2, RASGRF2, DIP2C, DISP3, NPRL3, AGAP1, ACOT12, CNTN6, DYNC2H1, DLG2, PTPRM, OPCML, CEP152, EPB41L5, SYN3, OPRM1, CHODL, DNER, SEMA6D, AIFM2, DKK2, ESR1, KCNIP1, CADM2, NBPF1, SLC1A2, ELK3, FRMD6, NCALD, TNNI3K, MGLL, KIAA1217, LMOD3, TEKT1, PRKD1, CACHD1, ZFPM2, SMCHD1, KIF26B, CERS6, UMODL1, PPP2R2C, IGSF11, GPM6A, KDM2B, PLCL1, DNAH2, GPR39, EIF2B5, NRXN3, ARHGEF10, PRKCE, NFIB, FAM184B, MAGI2, CACNA1D, ARID3A, RAD51B, SLC45A2, OSBPL10, DISC1, TCERG1L, TRDN, DOCK10, BNC2, SLCO3A1, SLC17A9, DLGAP1, SLC30A10, PDE11A, CNTNAP5, CUL7, EYS, FAT3, DOCK1, RNF103-CHMP3, TPK1, KIAA1614, ARHGAP15, JAZF1, PCDH9, SLC39A11, WSCD1, TTLL11, RRAGC, CNKSR3, TFDP2, MROH9, RYR2, FHIT, GRM5, ADGRL2, SLC44A2, NWD1, MGRN1, SLC30A8, TMEM266, RGMA, EHF, KIR3DL1, ADAMTS9, TSPAN9, SPAG16, RBMS3, ERICH6B, KCNH5, ESRRB, BCL2, COTL1, SGCG, STX8, TAFA5, KIAA0825, DPYD, LRRFIP1, ARHGEF3, CACNA1C, PLAGL1, EXT1, ABCC6, ST18, DLGAP2, FOXP1, CDR2, GC, RPS6KA2, RARB, ANKS3, SH3RF2, RIGI, ESRRG, SMARCA2, MSRA, MCPH1, LILRA4, MATN1, PADI4, KANK1, CDH12, KIF26A, EPSTI1, CHRM2, FLT1, ARHGAP44, AKAP6, LHFPL2, ARHGEF28, DAB2IP, CSMD1, GALNT17, GNGT1, GABBR2, COX19, F13A1, LPAR3, TRIO, ADARB2, CNTNAP2, ZNF114, TRIP12, ANO4, APBB2, PAPPA, RIMBP2, CDH13, SMYD3, MYO1E, TIAM2, RAB11A, SUMF1, SVIL, STEAP1B, SAMD5, EDIL3, UNC5C, RAPGEF4, NEBL, TNS3, SETD7, PCSK9, LDLRAD4, VGLL4, NTRK1, TMEM45B, COL25A1, RPH3AL, SLC35F2, HECW2, SORCS1, NECAB2, PCSK6, RASGEF1C, MTAP, EMILIN2, MYO10, ATP2C2, FAM81A, KCNAB2, NTN4, KCNH1, NETO1, GALNT18, DOCK4, PPARGC1A, TOGARAM2, NRG3, NPAS3, MMP26, CDH6, GCC2, KCND3, NRXN1, JAKMIP3, DLC1, NHSL1, SPARCL1, FXN, PHLDB2, LINGO2, RNF144B, DYSF, EXOC2, MUC4, PRKN, ANK3, CSGALNACT1, FARP1, ADGRG7, PLEKHG1, SLC35D4, ERC2, MARCHF1, RBM47, GRID1, KIF16B, SEC14L5, ANGPT1, TNIK, PLCG2, EPHB2, C10orf90, KDM4B, SPMIP3, SNRPN, DPF3, CDYL, NCKAP5, SLC27A5, KCNAB1, PXDN, MFHAS1, NXPH1, AKAP19, NAV2, CHDH, DPP6, SLC22A23, NLRC5, DPP10, NALCN, LMX1A, PIP5K1B, STK32A, IRF8, TMEM150C, SORD, VRK1, LTBP1, ICA1, B4GALNT3, FIP1L1, ANKS1B, TMOD2, VWC2, PLCH2, TMTC2, SORCS3, TSPEAR, ACSS3, UNC13C, FIG4, ZFYVE26, MYO1D, SPOCK1, ADGRG5, ARID5B, LRMDA, SDK2, MGAT5, SLC14A2, ABCC8, NRXN2, HS3ST4, ANGPT4, SORBS2, NCAM2, SLC7A8, TENM2, CD36, SEMA5A, CMIP, SYT17, NINL, TMEM108, CECR2, CYTH3, FDFT1, BICD1, NAALADL2, CDYL2, RNF150, DGLUCY, LRRC8C, KIF6, FRMD4B, CATSPERE, MS4A15, KSR2

Column: 41397_2020_194_MOESM2_ESM.xlsx-MAGMA_GENE_MAP_AA-SYMBOL
Caption: Six genes surpass a gene-based adjusted threshold for significance (Bonferroni adjusted p value < **1**)  Supplementary Table 1
Genes (963): WDR49, SLC9A9, GUCY1A1, QSOX2, SLC19A1, SSBP3, PPP1R1C, ZNF83, TSNARE1, MTSS1, ESRRB, SLC7A8, DNAJC6, TENM2, MYO1E, SVIL, KDM5A, SLC8A1, SPMIP3, SHISA6, VWC2, CADPS, BCAT1, ASAH1, KIR3DL2, PRLR, KCNH1, SPATA13, TEKT1, ADGRG7, NCEH1, PTPN14, ARHGEF10, SYCP2L, PCDH9, SLC10A7, ENKD1, CTBP2, SLC35D4, BCL2, THRB, CHODL, EIF2B5, NETO1, WNT5B, ABCC6, CTNNA2, OSBPL6, SHB, PRKN, RABGAP1L, FLNB, GRM5, AIFM2, NEDD4L, SMARCA2, ZNF521, SYNE1, SAMD4A, LRRC4C, TSHZ2, RIGI, TNNI3K, PAFAH1B1, CHRM2, SLC1A3, CPXM2, KSR2, FAM234A, RETREG1, HLA-DRB1, SLC41A1, CEP152, XKR4, CATSPERE, P3H2, DOCK2, AKAP19, GABRB3, CPLX2, KDM4C, CADPS2, SLC1A2, DNER, PCSK9, PRKCA, RARB, CNTN3, ADGRD2, ADAMTS9, ST3GAL1, CUX2, ASGR2, DCDC2C, AGAP1, TMEM150C, RSPH14, CPOX, FGF12, CNBD1, NRXN1, C3, STX8, GLT1D1, MCPH1, CCBE1, AUTS2, SOX6, CUL7, FIP1L1, HIVEP2, BBS9, KIAA0825, MET, LSAMP, RNF103-CHMP3, PLEKHG1, KIAA1614, PDE6A, FDFT1, EXOC4, DPF3, AKT3, PRKAR1B, GMDS, KCND3, RYR3, SF3B1, COL18A1, BASP1, PLCG2, NALCN, NXPH1, MCF2L, LDLRAD4, PDE11A, CCSER1, RBMS3, SLC30A10, NALF1, CNTN6, ADCY10, KAZN, SV2C, PADI4, NEGR1, VCAN, EGFR, PRMT8, FNBP1, DSCAM, DPP10, SYT17, CACHD1, WDR64, MGRN1, CAMK1D, CDH20, SASH1, APBB2, NCAPD2, KDM4B, MGAT5B, ERBB4, HS3ST4, PARD3B, NAV2, RCSD1, RBFOX3, SORBS2, CARMIL1, CAB39L, CCDC39, SLC15A1, ANGPT4, SNRPN, GLB1, NCALD, AKAP6, NRXN2, PRDM15, EPHA6, NLRP2, RASGRF2, ACADSB, ASZ1, TRPM3, ATXN1, SLC24A2, KCNAB1, PSMG2, KIRREL3, MYO5B, EFR3B, RNF220, HBG2, EVC, EDAR, TMEM135, SH3TC1, PTPRS, XYLT1, KIF13A, OPCML, ANKS3, EXOC2, PLB1, PRTFDC1, LYPD6B, RORA, SBSPON, MTG2, WWOX, ABCC1, ARHGEF3, COBL, INPP5D, GNAZ, MBP, EDIL3, NPAS3, SLC39A11, PDE4B, UPK3B, SLC39A8, COL4A2, COL25A1, COL4A1, COL28A1, SPOCK1, CACNA1D, OSBPL10, ANKS1B, MTFR2, ACTL8, ARID3A, DGLUCY, DNAH2, MGMT, EMILIN2, MYRFL, ZSWIM9, LMX1A, COL23A1, ARHGAP44, GLIS3, SLC25A21, CDH13, RBM20, GOPC, CHST11, CNTNAP2, PRUNE2, RAPGEF4, NCAM2, TPK1, CLIP4, CACNA2D3, MAST4, CHD2, BICD1, SLC45A2, VRK1, ANKS1A, SDK1, AGR3, PADI3, KCNIP1, ZNF618, MAGI1, EMP2, SORCS3, OPRM1, MED23, SFMBT2, ERGIC1, TTC17, ATXN7L1, RGS6, CADM2, FOXP1, COL4A3, PLCB1, PRDM10, LONRF2, PCBP2, TNIK, MECOM, DOCK4, NAALADL2, TMC5, GTF2IRD1, EXT1, FOXN3, GPC5, CDIN1, REEP1, ANK3, LMNTD1, IQSEC3, ADCY2, FPR3, SLC35F2, CALD1, TMEM132C, RASGEF1C, TBC1D22A, MUC4, RPS6KA2, PLXNA4, NKAIN2, GALNT14, SLC17A8, RIMBP2, FARP1, PACSIN1, DRAM1, EPHB1, PARVB, DISP3, RNF144B, GRAMD1B, NEK4, DCC, MAML3, GPM6A, PXDN, RASA3, DCHS2, ST6GALNAC5, ESR1, GRIN2B, ATP6V0A4, RGS7, PIK3C2G, TMOD2, LAMA1, PSG8, LDLRAP1, TMEM108, ADAMTS3, ABCG1, PCSK5, TPRG1, COL5A1, ELMO1, LDB2, SLIT1, GRB10, THSD7A, PGCKA1, ANGPT1, MGLL, ATP2C2, CHRM3, MEGF11, FRMD6, NRG1, SEMA5B, NFIB, TENM4, BANK1, PTPRT, ANKFN1, VTI1A, KCNH5, SMCHD1, TTC23, USH2A, CACNA1A, SRGAP3, SMAD9, STK32A, EPHB2, DIP2C, COL13A1, GPR78, ZNF500, PEBP4, IQGAP2, DOP1B, CACNA2D1, RELN, TRIP12, KCNH7, RAD51B, PTPRM, EPB41L5, ACSS3, ESRRG, RXRA, ADAM19, MRPS22, CAMK4, GREM2, CTNNA3, GABRG3, CDHR2, RPH3AL, STK32B, LRRN2, CRYL1, CACNB2, CSMD3, ARHGAP24, ARID1B, NTN4, SH3PXD2A, KLF12, SAMD12, GRHL2, LRMDA, PFKP, DOCK5, FAM167A, TTLL11, BARX2, HGFAC, TP63, CDH4, NIPAL2, PAPPA, ADGRL3, MFHAS1, OR2AG1, SOX13, SH3PXD2B, EML6, CIRSR, DAB2IP, DNAH11, BMPR1B, MCTP1, ARAP2, RBM45, ARHGEF28, TIAM1, GAS7, SGCZ, KIF26A, VAV2, NCOR2, ITK, LDLRAD3, CMIP, ALPK2, ACER2, SVOPL, TBC1D4, KIR3DL1, SSUH2, NEBL, LHFPL3, NLRC5, RXFP1, MPPED1, CAPG, GCC2, RYR2, ERC2, RUNX1, TBC1D1, LRP1B, PHACTR3, UMODL1, FAM135B, INSR, KCNJ6, MATN1, CHDH, ERC1, ADAP1, ACOT12, RASSF2, KANK1, PIP5K1B, GPR39, CDR2, ABCG2, PLAGL1, KCNQ3, RBM47, WDR72, ABCC8, NFATC2, CYTH3, MLLT3, IGSF11, RAD18, TMEM132B, LMF1, SPIRE1, KIF6, KANK4, CACNA1C, MYO16, ETS1, ANO2, IMMP2L, SBDS, ZNF536, GAD2, COL8A1, BCAS3, NACC2, AGBL1, PLD5, LUC7L, NFIA, UNC5C, CDH23, STK10, TLE2, LAMA3, STAC, MYO18B, TSPAN9, PACRG, CHMP3, PTPRK, NLRP13, KIRREL1, ERICH6B, FOXP2, ADGRG5, NRXN3, RNF144A, MTAP, MYT1L, PDE4D, DLG2, SLC35F4, CACNB4, TMPRSS15, BNC2, RALGDS, ADARB2, FLT1, LMOD3, MAGI2, COX19, RYR1, TOX, ADGRL2, DLGAP1, ROBO2, STIM2, ITPR1, FTO, VGLL4, ERG, DOCK10, KCNMA1, CPNE4, TENM3, SGCG, TNS3, PTPRN2, ZNF114, GDPD5, TAFA4, SH3RF2, SHPK, PTPDC1, GUCY1A2, PRR5-ARHGAP8, GREB1, LHFPL2, CNTN5, PRPSAP1, JAZF1, SH3GL3, GALNT18, DLGAP2, AKAP12, RMND5A, KCNQ5, ITGA11, OSBPL3, SLIT3, MARCHF1, CELSR1, MSI2, PRSS55, FXN, GPR139, CDH12, VAV3, NGEF, E2F3, IQSEC1, CLN6, NTM, ROBO1, SCFD2, FAM184B, TCF7L1, KIF26B, PIGX, UNC13C, SEC23A, SCN5A, SV2B, NXN, NHSL1, LRRN3, FARS2, OXR1, PKD1, TPO, NWD1, FCAR, LTBP1, CSMD1, PDZD2, RPH3A, DAB1, ATP10A, NBPF1, GRIA2, SLC22A23, ALK, CLSTN2, C10orf90, VEPH1, TSPAN11, GALNT17, FAM81A, SLC27A5, LRRK2, RCN1, DNM3, CECR2, COLEC12, PHF21A, EGLN3, DLC1, MROH9, FNDC3B, SYNE3, XXYLT1, SAMD5, OSBP2, MYO1D, MSRA, NRG3, RRAGC, ANO1, MSR1, MS4A15, PATJ, CPVL, SDK2, GLDC, PLSCR5, TTC5, FAT3, USP10, IL2RB, PSMG4, NDUFA10, DNAAF1, DOCK9, DKK2, SGSM1, PRKCE, SCUBE2, SYN3, BIN3, RBFOX1, CDYL, CTNND2, SCUBE1, SMOC1, ASIC2, PALLD, SORCS1, WSCD1, LARGE1, DNAH3, HUNK, TCF12, ZFYVE26, CAMTA1, CDH6, HSD17B12, AHCTF1, ZNF385B, DYSF, KIAA1217, KALRN, WDR59, RAP1GAP2, RNF150, DAAM2, ZNF28, SORCS2, ARHGAP8, LPAR3, CEP128, CHL1, EML1, CSGALNACT1, F13A1, IRF8, DENND1A, EYS, SLIT2, ADAMTS12, GRID1, ADAMTS17, KCNAB2, COTL1, FRMPD1, FMN2, PPM1L, KCNK13, TFDP2, ST8SIA1, HHAT, QTGAL, PID1, TCF4, FHIT, TRIO, ASTN2, AEBP2, REDIC1, ULK4, NINL, ZFPM2, MYO10, TNR, ADAMTSL1, MMP26, MBOAT1, CNTNAP5, RBPJ, ST6GALNAC3, NUGGC, DPYD, CREB5, SHISA9, EYA2, LILRA4, CHURC1-FNTB, ATP8A2, TMEM156, PPP2R2C, GRM7, RBMS2, CATSPERB, NELL1, SUMF1, COL11A1, SEC14L5, CD36, KLHL29, BMPER, TP53I11, SMYD3, PDE7B, PLXNC1, KIF16B, ITGA3, PHLDB2, ABTB3, TAFA5, SLC38A8, MGAT5, ABLIM2, SLCO3A1, PTPRD, GAK, GCNT2, GPC6, AGBL4, ELK3, CROCC, PDE10A, MOB3B, EHF, DYNC2H1, CCDC148, TMEM45B, EPHA3, CHN2, NIN, FHOD3, ARID5B, VIT, GNGT1, NUTF2, PDGFD, TCERG1L, SLC17A9, FPGT-TNNI3K, FSTL5, LRIG1, TMEM266, LRRC8C, CNKSR3, CLYBL, PRDM16, COL24A1, THSD4, CNIH3, MGAM, AFAP1, MACROD2, GALNT9, PALM2AKAP2, TIAM2, LINGO2, FNTB, HIVEP3, TEX47, ZNF385D, RFLNA, UST, ARHGAP15, LUZP2, FMN1, FAM149A, ZNF670, JAKMIP1, CERS6, ANK2, C8orf34, SCN10A, RGS12, GABBR2, ENPP6, TMEM63C, ADAM12, TLN2, ZSCAN5A, QRICH2, NPRL3, EPSTI1, FRMD4B, RNF213, HECW1, PRKG1, FAM174B, SIN3A, KCNK9, ANO4, DOCK1, EVL, DGKB, ATP8B4, ADK, DISC1, NR3C2, GPR137B, PPARGC1A, CRADD, COMMD10, PROM1, WIPF3, CLEC4F, LHFPL6, MYO3B, SPSB1, CNTN4, SLC44A2, NCKAP5, DPYSL3, ABCC4, SETD7, PCDH15, SLC30A8, ADGB, B4GALNT3, ST18, ATP2B2, TOGARAM2, SEMA5A, PPP3CA, KCNQ1, UBAP2, NTRK1, PRKCB, EPB41L3, PRKD1, CLDN11, PITPNC1, PBX1, GC, ADGRV1, OTOF, CDKAL1, FIG4, CADM1, VWA8, TMEM132D, ZNF695, NLRP7, SARDH, SPARCL1, PLXNA2, SEMA6D, TEK, SPAG16, GRM8, PLCL1, PAK5, LRRFIP1, SNX25, OLFM3, DPP6, CUBN, C16orf95, PCSK6, RAB11A, CDYL2, PPM1H, RAB39A, SEMA3A, KCNIP4, SLC14A2, SORD, JAKMIP3, ABR, LRRTM4, DYNC1I1, STEAP1B, ICA1, HDAC9, COL14A1, STK4, ADCY9, RGMA, TRAPPC9, NEDD9, PTPRG, EFNA5, HECW2, GTPBP4, ZBTB7C, TMTC2, RASGRF1, TSPEAR, ZBTB16, KDM2B, TAFA1, FLI1, PLCH2, HBE1, NECAB2, TMTC1, HLCS, SYNPR, ADAMTS2, PAPPA2, ECT2L, EPHA5, MICAL3, SGK1, PLEKHA6, TRDN, FRMD4A
